Source: Rummagene, which extracts columns of genes from supplementary tables. Genes are given as human symbols even where the study used another organism, and not in the table's order.

Genes (93): AHR, AKT1S1, AMOT, ANAPC13, APOL3, ARFIP1, ASAP1, BAMBI, BMP2, BUB1, BUB1B, C5AR1, CARMIL1, CCNY, CDC16, CDCA7, CDV3, CHMP4B, CHORDC1, CLDN1, COL8A1, CTDSP2, CYTIP, DDAH1, DDX47, DKK1, EHF, EIF5, ETS1, ETV6, EZH2, F2R, FBXO5, FIGNL1, FMNL1, GOLPH3, GPC4, GPSM3, HIPK2, HLA-C, HLA-E, HPRT1, IFI6, IFIT3, IFITM3, IKZF3, INHBA, IRF1, LCP1, LGR4, LIF, LIMK1, MET, MKI67, MRTFA, MYBBP1A, MYOF, MZT1, NCAPH, NEK6, NLRC5, NOTCH1, NUP153, PCDH1, PCID2, PFDN1, PICALM, PIK3C2A, PKMYT1, PLAU, PMAIP1, POM121C, PPIF, PPP1R9B, PRKCI, RFFL, RNF43, RPS6KA4, RYBP, SAMHD1, SAT1, SAV1, SERPINE1, SOD2, SOX9, TGFBR2, TGIF1, TLE1, TNFRSF10A, TOP1, UBE2Z, ZC3HAV1, ZWILCH
Column: 41598_2017_8370_MOESM2_ESM.xlsx-Table_S9-Supplementary_Table_S9_Activated_Cancer_Hallmark_Genes_in_EBV_GC_tissue_samples
Caption: Supplementary Dataset 1

Genes (29): AHNAK, AKAP12, BLNK, CDKN1C, CEBPD, CLDN23, EMP2, EPAS1, ETS2, EXT1, FBLN1, GKN2, HOMER2, HTRA1, IGFBP3, IGFBP5, MAL, RASL11A, RB1CC1, RHOB, RNASET2, RPS6KA2, TGFBR3, TIMP3, UBE4B, WNK2, YPEL3, ZBTB7C, ZNF185
Column: 41598_2017_8370_MOESM2_ESM.xlsx-Table_S10-Supplementary_Table_S10_Repressed_TSGs_in_EBV_GC_tissue_samples
Caption: Supplementary Dataset 1

Paper: PMC5554293
